Paper: PMC13508552
Source: Rummagene, which extracts columns of genes from supplementary tables. Genes are given as human symbols even where the study used another organism, and not in the table's order.

Column: v1.xml-Table_4-Gene_Name
Genes (29): CMKLR1, KANK4, DMRTB1, SPP1, ST3GAL3, NPTN, LTN1, VGLL2, CLIP1, DCBLD2, STAB2, DERA, SMIM45, TFCP2L1, TM4SF19, ELL, PDHA2, SEPTIN3, PKD2, NDUFAF5, ARVCF, OTOP2, KAT2B, SLA, MLLT1, USH1G, TSKU, ALDH1L2, SLC22A15

Column: v1.xml-Table_5-Gene_Name
Genes (30): CDC5L, DALRD3, HS3ST3B1, HPRT1, GFRA1, MMP11, TSSC4, XIRP1, RAB11A, PLA2G15, CLP1, TIE1, SLC43A2, PSMD10, ETNK2, MMS22L, NELFA, NXNL2, NCEH1, CLNS1A, KCNK7, CNTRL, LAMB4, MGME1, USHBP1, SCNN1A, HNF1A, TMEM62, TAPBPL, RPL9

Column: 12864_2026_12801_MOESM1_ESM.xlsx-Genes_Ensemble_id_p_value-Unnamed_7
Genes (367): MGAT4C, VGLL2, TP53I11, CHFR, ARPC5L, DGLUCY, MEF2A, FAM89A, SAMD7, PMM2, WDR31, GPC4, NPTN, PHKB, SGK1, TRMT6, NICN1, ESPN, AMH, STK38, NECTIN1, AEBP1, PDCD5, LRRN3, KAT2B, ACTR1A, CARD10, RBM12, GHRL, MRPS27, MXD4, DYNLT2, ERCC6L, TSSC4, BAP1, STAB2, NTHL1, AQP4, ELOVL5, PRP4K, SYNE2, EPB42, HTR1F, SLC10A4, RHOT1, MYOZ1, GGNBP2, KCNK7, STK25, LUC7L, CXCL14, RIMBP2, SEPTIN3, CDCA7L, PPP1R12A, LRRN1, PKD2, ELL, TRAK2, DECR1, EMP2, PLK2, FAM43A, UBE2R2, PI4K2A, APBA2, DLGAP1, RBP4, PCDHGC3, HVCN1, ANO3, EIF1, MCRIP2, CHRM4, UCP3, DRC2, CHRD, LIPH, DUSP15, UBAP2, PDE12, TVP23B, GALNT3, SLC22A15, MLLT1, MAB21L3, MAN1C1, ACSM3, PSMD10, PROSER2, SLC26A1, CCDC97, HSCB, ERO1B, HS3ST3B1, CTCF, MYBPC1, GPR146, RASGEF1A, NCEH1, ETV5, CTR9, ANO6, BBS2, PTGR3, ADAT2, CCS, UBE3A, PTPDC1, TPPP, NXNL2, MAPRE2, TCF12, VPS54, CLPX, MMACHC, DCBLD2, ANKIB1, TRAPPC3L, GLP1R, KCNC1, MGME1, TIPE3, MBNL3, LCORL, KCNH7, NOAZFP, NEK11, PDHA2, DOCK5, ALDH1L2, DERA, KATNB1, ZNF280D, ETNK2, SLC43A2, RBM14, C1QTNF1, GPR142, ATP1B4, IQCB1, STK24, GLT1D1, TMEM62, TSPAN7, HSP90AA1, IDH3A, USE1, SMARCA5, INF2, RPSA2, CNTRL, KANK4, DLD, STK4, SLC4A4, BORCS5, LEF1, OPN4, UBA5, PDIA6, MEF2D, PPIL2, SPHKAP, EGR3, EMILIN3, TM4SF19, TRPC7, ARTN, MMUT, UBE3B, SLC6A6, ARVCF, MTTP, SERP1, PLA2G15, PDIA3, COL10A1, CDK3, STAT4, CALR, MECOM, BSN, RGS3, PRKCD, NOTCH2, MMS22L, WNT3, NDUFAF5, TOR4A, KIF12, C4orf46, GTF2H1, MMP11, IDH1, ELK3, GFRA1, HSF5, SLC25A48, CLP1, DAAM1, NRK, SIX1, SEMA6D, ANAPC5, SOWAHA, ZSWIM8, GCM1, SPIN1, CDCA4, TMED3, TAF3, RABEPK, KCNJ2, NSMCE2, BPIFB3, TSKU, RAB11A, BABAM2, SCNN1A, CALB1, CMKLR1, FLCN, ZFYVE19, SLC67A2, POPDC2, CAMK1D, TXN2, ST3GAL3, METTL16, IL10RA, CLNS1A, ADORA3, SPP1, WDPCP, MPV17L2, HPRT1, RPL9, SLC19A2, RTCA, PUSL1, HSPB9, PLAAT1, MAP7, CKLF, ARR3, SLC67A1, ANAPC4, CLRN1, CERKL, CLIP1, ATR, HPGD, SNX11, KIZ, FBXL3, STAT1, HEYL, CRELD2, WNT11, DMRTB1, PIGQ, CRIP1, CHST11, MTHFR, USH1G, NEU4, JKAMP, HNF1A, SCLY, HERC3, KRT75, CISD1, PAQR8, PDLIM1, TYSND1, NELFA, NRP2, TOP1, SH3KBP1, TFCP2L1, ASIC1, TUB, CCNDBP1, XIRP1, CHD1, S1PR4, NOXA1, GEMIN2, ENTPD8, FSTL1, SUGP1, EIF4E3, LAMB4, SMIM45, NMNAT1, CNTN3, CNOT1, MCC, SLC16A3, TIE1, CLUH, EFR3B, REXO5, ADORA2A, SLA, FAT2, CCDC160, TSLIG2, OTOP2, VLDLR, SLC11A2, PIK3CD, FASTK, TTC36, LZTS2, CDC5L, HEMK2, TAPBPL, PLS1, MSS51, TMEM131L, PREPL, GPR183, MAPK3, TWF1, DALRD3, DNMT3A, RHOBTB2, USHBP1, TUBD1, RHOU, RPL21, DDX23, SAP130, GNGT2, B3GNT2, DYNC1H1, VWF, CYP2C18, PDIA2, NMRK2, GLI2, SUB1, MTBP, CPNE3, GTPBP4, SHANK3, HOXB6, UPF2, DESI1, MX1, HSP90B1, USP20, AP5M1, PTPN14, ASPSCR1, DCLRE1B, POU2F1, CHAD, LAMB3, ELF2, ATAD1, ARFRP1, GM2A, LTN1, ZFYVE9

Column: 12864_2026_12801_MOESM1_ESM.xlsx-DEGs_and_qPCR_values-external_gene_name
Genes (118): MGAT4C, SCNN1A, HPRT1, SLC22A15, RHOT1, SLC43A2, MLLT1, KATNB1, LEF1, ZFYVE19, CLNS1A, TRMT6, ATAD1, OTOP2, DRC2, VGLL2, BORCS5, DCBLD2, GNGT2, MSS51, RBM14, SEPTIN3, CERKL, SLC19A2, ACTR1A, CALR, STAB2, TSKU, NDUFAF5, SLC6A6, SPP1, AMH, TFCP2L1, PDIA6, CNTRL, SLC67A1, ALDH1L2, PDHA2, RAB11A, MMS22L, NCEH1, KIF12, TUBD1, CLIP1, ACSM3, USH1G, NMNAT1, RIMBP2, DMRTB1, NXNL2, HNF1A, ARVCF, EIF4E3, STK38, GFRA1, STAT1, RPL9, ERCC6L, SCLY, SEMA6D, TAPBPL, TYSND1, DERA, USHBP1, ELOVL5, TRAPPC3L, LTN1, MYBPC1, KAT2B, NOXA1, ASPSCR1, DDX23, MMP11, ETNK2, KCNK7, CLP1, ST3GAL3, MEF2A, CDC5L, PLA2G15, PSMD10, SOWAHA, HS3ST3B1, SERP1, RABEPK, MGME1, MECOM, XIRP1, FAT2, KANK4, NTHL1, PPIL2, UCP3, TIE1, CMKLR1, TSSC4, DALRD3, NELFA, SMIM45, TMEM62, SLA, ELL, LIPH, DNMT3A, NPTN, ELK3, LAMB4, STK24, SLC67A2, CDCA7L, CLUH, FBXL3, PKD2, GPR183, LRRN3, TRPC7, TM4SF19, TOP1

Column: 12864_2026_12801_MOESM1_ESM.xlsx-Primer_genes_and_sequences-gene_name
Genes (22): PDHA2, KAT2B, TM4SF19, OTOP2, SPP1, DCBLD2, TFCP2L1, DMRTB1, ALDH1L2, TSKU, DERA, SLC22A15, NPTN, LTN1, ELOVL5, SLA, KANK4, ST3GAL3, SEPTIN3, MLLT1, PKD2, ELL
